Paper: PMC7653854
Gene lists read by software from the paper's tables and supplementary files (Rummagene). Names were converted to human gene symbols, whatever the organism studied; row order is not kept.

Column: 13104_2020_5357_MOESM4_ESM.xlsx-Sheet_1-Unnamed_2; 13104_2020_5357_MOESM4_ESM.xlsx-Sheet_1-Unnamed_3
Caption: Single cells within Lin−CD3**4**  Additional file 4: Table S2. Top 50 genes dynamically expressed along pseudotime ordering
Genes (219): GATA1, PCNA, PTGFR, TNFRSF9, RPL13, PTPRF, NMNAT2, MZB1, ADGRB2, ARHGAP29, DLGAP5, PCDH9, CHAF1A, CD79B, RPL3, IFITM3, PTGS2, PAX7, GMNN, DUSP6, SYCP1, RPL12, TRIM22, PRKCZ, UBE2T, RIMS3, LIMCH1, NPIPB3, PKM, NPIPA3, FBLIM1, RPS6, AGRN, NPIPB4, RPL31, MICOS10, CD74, HBS1L, LGALS1, MEIS1, STEAP2, BST2, HMBS, PREX2, FNBP1, PLA2G2C, CHEK1, RBMS3, KLHL27, DNMT1, MPC2, BIRC5, IDS, TSC22D3, HSP90AB1, JAK3, BTG2, PTGER3, GAREM2, RPL32, RPL19, RPLP1, NTNG1, RPS20, EPHA10, ARPP21, ERG, TOP2A, TFRC, MYCL, PLIN2, APOBEC3C, BMP8B, VPREB3, B4GALT2, DAPK1, CD69, CRHBP, KMT2E, HELLS, CCDC141, RPS5, CASZ1, CRYBG2, ZFP36L1, VASH2, CCNB1, NECTIN4, RPL34, FBXO7, F3, MFSD2A, MCM4, RPL15, ATP8B4, EVI2B, HMCN1, CENPU, MDM2, RPL7, UROD, POMP, SORL1, COL11A1, TTC39A, ANGPT1, RPS3A, RAB3B, FOS, CD9, GFI1, HLA-E, SAG, GAB1, NFKBIZ, CYP1B1, TINAGL1, PCLAF, CELF2, UBXN10, SOCS2, NPIPB5, MRPL14, DTL, APOBEC3B, DDX39A, CENPF, PDE4B, HLA-DPB1, KLF1, TRIB2, FLT3, RPS14, DAB1, NOLC1, CD36, CD44, BLNK, RNASEH2A, RPS18, ZNF619, TRA2A, KLF6, PSME4, RPL8, RPSA, ZFP36, CSF3R, PLA2G2F, PROM1, RPS23, NBPF4, NR5A2, EEF1A1, WDR76, TMSB4X, SPC24, NRIP1, HINT1, VIM, BRDT, CD34, PRKAA2, PLEKHG5, SPTBN1, MCM6, TRNP1, CKS2, MCL1, HNRNPH1, FOSB, TMEM14C, MYO5C, PCCB, H2AC18, RPL23, AGBL4, EEF1B2, RPL5, TBR1, RPL10, ADAM28, PTPRC, HLA-DRA, RPL11, DHFR, AIF1, SOX11, WEE1, KIF15, ATAD5, ELAVL4, SLC6A17, SFXN2, STAG3, ACTN1, CD52, PRKAR2B, ABCB6, POU3F1, KIRREL1, SLC38A1, SPINK2, SOCS3, GLIPR1, RPS4X, REXO2, NECAB1, CDKN2C, HMGB2, OR4F5, DHRS3, KCNH2, CXADR, COMMD6, RPS3, SPTA1, FTL, CITED2
